Source: Rummagene, which extracts columns of genes from supplementary tables. Genes are given as human symbols even where the study used another organism, and not in the table's order.

Genes (859): CUL9, SHANK2, POC1A, SPATA20, ASXL1, UNC5C, ING1, CACHD1, ABCA3, SPTLC3, HSPA12A, FLNB, GBP3, FAT4, PIK3CG, LTF, RYR2, ANKHD1, ANKRD30A, RADX, TIAM1, SPEN, KCNH3, DNAH8, SPATA31G1, MAP1A, NOS1, RBM6, HTR2C, PKD1, MUC2, ZMYM2, RP1L1, PCDH17, SI, SOX30, TM9SF4, ROBO2, ATP4A, ITGAL, PCDHGB4, PLCL2, CDC42BPB, AFF2, PCDHA7, OGDH, RTEL1, NPAP1, TMEM132D, MUC16, FOXK1, GRID2, ZNF107, NOTCH1, DYSF, CSMD2, NHS, RIMS1, HUWE1, PCDHB15, SETD1A, CLSTN2, FREM2, LUC7L, KCNS2, LRBA, SMAD2, SLITRK4, TG, DNAH9, KDM2A, PRDM15, NUP214, LYST, ARHGAP33, COL12A1, POLQ, CTNNB1, PDZD2, PCDHGA8, ATP2B2, PCDHA4, UGT2B10, LIMK1, DNMT3A, CEP192, COL4A1, ARID1A, PPRC1, OAS3, ZNF616, OGT, MCM4, USH1G, RNF6, RNF213, PRKCQ, SPG7, TASOR2, ADAMTS12, CBX4, ZFHX4, MTF1, FAM135B, FAT1, CHD6, PITPNM1, DACT1, F10, FN1, ZNF43, GATA3, TAF4, ITIH5, ZNF835, TBC1D2B, ZC3H12A, MYO18B, TLR9, UNC13B, GDF5, OSBPL6, HECTD4, PDGFRA, CASS4, CALCR, GLI3, ARID2, MAST2, ZSCAN10, NYAP2, ZNF709, NCKAP5, RP1, FCSK, MPP2, IPO8, AHDC1, ZNF536, IGSF10, DYNC1H1, SLITRK2, SLC32A1, LTN1, RECK, PBRM1, PLXNA1, LRP1, DICER1, CHRM1, AKAP17A, PLXNC1, COL11A1, WRN, HSPG2, PCDH8, TANC1, ADCY9, ATP10A, AMZ1, UBR1, ELFN2, EEF2K, FER1L6, TSC2, CDH10, PCDHA11, POLR2A, ALDH16A1, SLITRK5, DNAH11, BAIAP2, CELSR3, HIVEP1, KIF2B, ACAD10, BCL9L, PCDHGA2, KMT2A, PPL, CAMSAP3, BRCA2, MAGEC1, COL11A2, UGGT2, SACS, PDE1C, CACNA1E, SLCO6A1, LAMA5, APC, POM121L12, AHNAK, TCF7L2, EMSY, PLCG2, UNC13C, RALGDS, HRNR, MYH10, AHR, RBM12, ZFP36L2, CYLD, MTCL3, CLIP2, SPATA31E1, TNS1, ALK, WDR35, SPATA31D1, ZC3H4, ADAM29, ANO3, ADGRV1, ERICH3, PLEC, RYR1, TNR, RIPOR3, GRAMD4, CDH22, NRAS, FARP1, HK3, ARAP3, RAI1, ATP11A, CTTNBP2, SEMA3F, PLXNA2, AGRN, MT-ND5, SRRM2, ADAMTS14, PRAG1, EDNRB, MAP3K12, MDC1, STAG2, COL4A5, SZT2, PCDHB1, HNF4A, CFAP47, NPC1L1, HECW1, PTCHD3, KANK2, CIC, SRRM1, DLC1, TENM1, PHRF1, ROBO1, ABCA7, NF1, GRM8, CAD, THSD7A, RELN, CUBN, PCDH7, ADGRG4, VANGL2, TJP1, ABCC1, TAF1L, BMPER, NTSR1, UBR5, CDH8, BRAF, SAMHD1, PCDHB5, FBXW7, SAMD9L, MYH8, MYOF, UTP6, BEND2, MYO3A, SLX4, SDK1, USH2A, FAT3, SRCAP, TRERF1, GK2, SIGLEC1, LAMB1, SF3B3, GPR139, CACNA1G, TIMELESS, RYR3, PCDH18, NFATC2, MAP1B, ZNF680, TRIM28, HMCN1, SH3PXD2A, KCNQ4, ZBED1, MT-ND4, PCNX2, SMARCA4, BICC1, BOD1L1, PLCB4, TRPM3, NBPF3, MGAT3, MUC17, ATP11B, FNDC11, LMTK2, PLXNB2, TTN, ERC2, MYOM3, FNDC3A, PTPN21, ADGRB3, NTRK3, IGSF1, CTCF, DAGLA, SYDE1, MKI67, PCLO, LRP1B, PCDHGA5, LAMA2, KAT6A, POP1, SIPA1L3, KRT24, PLXNA3, EBF3, ACACB, ARSI, NCOR2, ATN1, CRTC1, ZNF217, FCGBP, PRDM16, SCAF4, PIK3R1, ASPM, HELZ2, SYNPO2L, ZNF804B, PPP2R5D, PCDHA3, ABCA2, PCDHA2, SPTBN1, DNAH7, GGCX, POLE, CMYA5, LRRK2, PCDH15, ZNF646, MED12L, POLR1A, COL6A3, TGIF1, WWC3, PLXNA4, RPTOR, ZFHX3, ZDBF2, KDM2B, HGF, ABCA12, APOB, MYH6, CFB, NETO1, XIRP2, CHD4, NRAP, HCFC1, CSMD3, HERC1, AEBP1, VCAN, FAM171B, ITPR3, USP9X, DDI1, NPHS1, HGFAC, ITPR1, SLC45A4, ZNF208, CDH9, LRRK1, HIVEP3, SSTR4, MYO9B, ITGBL1, FILIP1, SETX, DOCK10, ARFGEF2, FLG2, ANK2, MACF1, DOCK2, ZMYND8, DNAH10, DMBT1, CSMD1, MYH7, SLC44A5, ENAM, BMP3, SPEG, HIVEP2, SPATA31H1, FBN1, ERBB4, BLTP1, RRP12, NIPBL, ANK3, UBR4, PRDM9, PFKP, SLITRK1, RCN3, ZNF347, AGAP6, FRAS1, KIF26B, PLCL1, EPHA8, PTPRZ1, HERC2, JAKMIP2, SNRNP200, DNAH17, HCN1, ASTN1, PTPRD, ATM, SALL1, SNED1, SGSM2, ARHGEF10, NOTCH4, PKHD1, NRXN2, OCRL, SPTA1, DENND5A, DOCK7, PIKFYVE, MUC5B, KIF21B, PLCE1, RASGRF2, PLK1, ACSM2A, PLIN4, RERE, PCDHB3, DIDO1, FBN3, ARID1B, HDLBP, LTBP2, SUGP2, MYO16, SLIT3, ANK1, KCND3, DCLK1, CACNA1H, PTPRS, DNAH5, TEK, AXIN2, LRRIQ1, MCM2, DENND2B, SSH1, IGSF9, ADAMTS16, LAMA1, LARS1, IFT172, GLDC, ZNF91, PXDN, PAPPA2, SUPT6H, DLGAP3, BCL9, FLT4, NCAPD3, PIK3CA, VPS13B, CDH11, SCN9A, DNAH3, PCDH10, DIAPH2, GPATCH8, LRRTM1, DHX35, PCDHB8, EFHC1, SLC12A9, FBN2, CELSR2, MICAL1, COL5A1, SOX3, DGKG, PCDHA13, SERPING1, ZNF512B, REV3L, FES, LAMB2, A2ML1, TNS3, STAC, CAND2, WDR90, ZNF318, RGS12, PHKA2, TENM3, FNDC1, SMG1, SCN3A, ZAN, MMP16, TNXB, TIAM2, GAK, AFDN, BLTP2, NAV3, GLI2, ZNF626, FLG, MYCBP2, UNC79, ELF3, SMG6, KSR2, SPTB, DIS3L, PCDHGB3, COL4A4, PCDHA9, CDC42BPG, MTCL1, PLXNB3, TMPRSS9, CARD11, PAPPA, COL2A1, AMER1, KRT83, CACNA1S, LIFR, CAMTA1, RIMS2, PRKD1, COL16A1, WDFY3, RNF43, FLT1, CHD8, EFCAB6, NINL, SPTAN1, BSN, TTC3, TTC7B, USP34, TBC1D8B, TENM2, MAP2K7, TRRAP, L1CAM, ZSWIM4, GRB10, LCT, TUBGCP6, MRC2, AFF3, CNGB3, MCF2L, ITGAD, WSCD2, PTPRF, BEND5, ADAR, HIP1, ABCC9, CSTF1, ADAMTSL1, ZNF578, NFATC1, ASH1L, THRAP3, CFAP65, SOX9, WASF3, SIN3A, SPTBN2, AKAP12, DSCAML1, MROH7, ADAMTS10, INTS5, IRS1, WWP2, ZNF845, MECP2, ZNF462, KALRN, PCDHA8, FLRT2, ADAMTS3, MXRA5, DSCAM, UBE4B, THBS2, NISCH, SVIL, DYNC2H1, DCHS1, KANSL1L, PKDREJ, KDM5A, FLNA, TRANK1, COL14A1, MDN1, PPFIA4, HFM1, ZNF92, UTRN, ZNF205, NEXMIF, PTPRT, BOC, PCDHB7, CGN, AKAP3, MTM1, KCNB2, AHNAK2, NSD2, ZNF423, NIBAN2, LLGL2, RXFP3, FZD1, CNTN1, BCORL1, KMT2C, DNAH2, NAV2, ENOX1, LRP5, PLEKHG4B, ACVR2A, FAM234A, ATP9B, TRPS1, TSHZ3, LPIN3, FAM47C, IRF2BP1, CHEK2, EVC2, MTOR, AP3D1, TLN2, DHX37, ITGB4, FAM120B, KANSL1, KDM4B, RHBDF1, ADCY5, SYNE2, KIF20B, FANCM, CNTN4, APBA2, PCDHAC1, NUP210, GRIK2, TBX5, FRMD4A, RABGAP1, MYOM2, CCDC88B, EPPK1, TAOK2, FAT2, CACNA1D, PAN3, NUMA1, PLK3, MYO15A, PCDHA6, SIM1, CD5, SLC9A8, TNC, ZNF335, LPA, NRCAM, NRXN1, GUCY1A2, LRP2, NEB, RBBP6, RGPD3, DST, ZNF592, PALD1, INO80, PRKDC, DNAH1, DGKB, ATXN2L, SYNE1, AXDND1, EVPL, KMT2D, MARCO, TANC2, KIF16B, KIFC3, ANKRD11, SLC1A6, ADCY7, TECTA, CACNA1B, PRP4K, TPO, SLC12A3, ZNFX1, MAGEC3, ATP2C2, SULF2, SCN5A, FLNC, S1PR4, LATS2, KRAS, EP400, RIMBP2, MAP3K4, SP100, POLR1B, KLHL6, MARF1, PNPLA7, IRS4, FMN2, SLC9C2, NEURL4, TARBP1, ABCA13, MYH7B, SMAD4, JAKMIP1, PREX1, DMD, CDH23, DOCK11, PEG3, SDK2, ECE2, PRRC2A, PARP1, TRPM4, DCAF12L1, RASGRF1, COBLL1, SIPA1L2, KDM6A, CPAMD8, ADCY8, MYO5A, ZNF608, ELAVL3, CLTC, BMS1, THBS4, ROCK1, CUX1, PREX2, PCDHGA6, TTC14, TSPOAP1, DCHS2, CDH12, GIGYF1, ZNF687, ZNF777, A2M, GRID1, PCDHA10, ZNF831, SPTBN4, OBSCN, RASEF, TP53BP1, POMGNT2, ADGRA3, PKD1L1, ACE, SALL3, RHOT2, PCDH9, PLEKHA4, NALCN, ALMS1, TP53, GUCY2C, IWS1, ADAMTS17, DVL3, MYT1, DCAF12L2, BIRC6, MUC6, ARHGEF11, ASTN2, CDH4, CCDC141, FRY, ARHGAP45, PTEN, RICTOR, ZC3H13, HRC, COL6A1, RANBP2, HELZ, ZSWIM5, SYNGAP1
Column: 41598_2025_24719_MOESM2_ESM.xlsx-Stage_II_vs_Satge_III-Stage_II_vs_Stage_III

Genes (592): HFM1, DNAH17, ZNF91, APBA2, MACF1, DCHS2, GRID2, GRID1, TTN, ZNF513, RBM12, ROBO1, RABGAP1, SLX4, ANKRD30A, TG, ERBB4, ACE, HECW1, CUX1, RP1L1, LCT, CAMSAP3, BOD1L1, CEP192, MYO18B, MED12L, ADCY8, PRDM9, ARHGAP33, UTRN, ZSCAN10, ZFHX3, NRXN2, PIKFYVE, ZNF616, WDR90, ADAMTS17, DNAH7, ASPM, KRAS, SIPA1L2, PTPRT, PCDH15, PIK3CA, CUL9, TEK, IPO8, ADAR, TENM4, SI, OBSCN, LAMA2, ARID1A, MXRA5, PLCE1, MTCL3, HELZ, PIK3CG, KIF20B, DGKG, COL4A1, ANK1, PLCL1, TENM2, ZNF608, ATP10A, SPTBN1, NYAP2, STAG2, LAMA1, PTPN21, ASTN1, DOCK10, KANSL1, SEMA3F, ZNF462, FRAS1, CDH8, ITGAL, DCAF12L2, PLXNB2, POLR2A, COL12A1, NOTCH1, PKHD1, SRCAP, ZNF626, SIPA1L3, RANBP2, ABCA13, IFT172, BEND5, PFKP, A2ML1, ADAMTS16, RXFP3, AKAP17A, LARS1, AHR, AHNAK2, SACS, MCM2, DACT1, FLNA, HTR2C, PPFIA4, PPL, ATXN2L, HSPA12A, MAST2, PXDN, RERE, CSMD3, GAK, PLK3, FLT4, PEG3, ABCC9, MDN1, CSF2RA, PCDHGA5, ABCA7, ANO3, PNPLA7, PCDHA1, ACVR2A, PKD1L1, NF1, SALL3, LAMB3, POLR1B, AKAP12, DCLK1, LIMK1, RNF43, GRAMD4, RHOT2, RELN, NAV2, FRMD4A, RGS12, NRCAM, SLITRK5, MT-ND5, MCM4, KIFC3, ABCC1, PAPPA2, PCDHGA8, MAP1A, SPEG, L1CAM, PCDHA7, A2M, PTPRD, SDK1, PLEC, SYNE1, SPATA31H1, STAC, ZNF512B, LRP1B, CLSTN2, TMEM132D, CACNA1B, XIRP2, UNC13B, DOCK8, AFF3, TECTA, NCKAP5, BLTP1, CDC42BPG, ELF3, REV3L, UBR4, SMAD2, MYOF, KATNIP, CCDC88B, CAMTA1, PCDHB7, FBN1, GATA3, KALRN, MAPK8IP3, PRKD1, CNTN4, FER1L6, RASEF, GDF5, THSD7A, UNC79, ARID1B, SDK2, ANK2, HECTD4, ADAMTS20, CDH23, FZD1, ITIH5, MAGEC1, HIVEP1, FAT4, PITPNM2, KCNB2, FLG2, ZNF318, PHKA2, CTCF, MECP2, WWC3, MAGEC3, IGSF10, ZNF205, DCAF12L1, ALDH16A1, EFHC1, WRN, NEXMIF, SPTLC3, PDE4DIP, SVIL, FLNC, ACSM2A, COL11A2, NOTCH4, FCSK, LTBP1, NALCN, EVC2, PITPNM1, ALK, TRERF1, SPTAN1, KANSL1L, KDM5A, ZNF804B, IGSF9, LRBA, AMER1, KCND3, S1PR4, CDH4, KDM4B, EPPK1, NRAS, SIGLEC1, ZC3H13, CYLD, ZNF92, ADAMTS14, CHD6, PTPRZ1, KRT83, FBN2, MYO16, SLC45A4, PCDHA11, MYOM2, CDH10, MTOR, BSN, NRXN1, CASS4, GLI2, FARP1, MYH7B, TSC2, FAM135B, PCDHGB3, ZNF107, BOC, PCDHB15, AXDND1, BMP3, MUC5B, LTBP2, CSMD2, TNR, FLG, TENM1, ATP4A, PLXNB3, VCAN, BEND2, KMT2C, MAP1B, XPO4, PRP4K, ATM, ADAMTS3, FCGBP, MARCO, SOX9, PLCL2, SPTBN2, MKI67, CRTC1, HCFC1, RYR2, COL11A1, TRPM3, AFF2, TTC14, CTNNB1, MAP3K4, FAT2, DNAH9, ENOX1, SPTBN5, MARF1, ANK3, PDGFRA, COL1A1, PCDHA8, POM121L12, BRCA2, UBR5, DSCAM, DHX37, NTSR1, CSTF1, TNXB, PKD1, ADCY9, SF3B3, GK2, LUC7L, SGSM2, TGIF1, ZFP36L2, CACNA1S, SLC1A6, PCDHA10, PPP2R5D, THBS4, SETX, PCDH10, BLTP2, ASTN2, MUC6, PLXNC1, COL6A3, SNED1, PALD1, NUP210, PSD, COL5A1, SAMD9L, ATP11B, LYST, PTEN, GRIK2, ZFHX4, ZMIZ1, ADGRA3, PCLO, RYR1, PRDM16, HDLBP, ZNF208, DYNC1H1, GRM3, MYH8, KIF2B, AXIN2, TSHZ3, LLGL2, TAF1L, DAGLA, JAKMIP2, HSPG2, ZNF687, DNAH1, CACNA1H, ACACB, MUC2, NPAP1, SPATA31E1, CLIP2, ROBO2, BIRC6, ROCK1, FAM47C, RBBP6, WDFY3, TLN2, ABCA12, WWP2, GPATCH8, POP1, PCDHA9, ZNF43, DCHS1, CNGB3, PLXNA4, TNC, NOS1, MYOM3, GUCY2C, MYO5A, MYH10, APOB, CHD4, ARSI, SLC9C2, AGAP6, EP400, RNF213, OSBPL6, CPAMD8, PLXNA1, PLIN4, CSMD1, DNAH2, RYR3, LRRTM1, DDX42, ERC2, PDZD2, SLC32A1, ITGB4, DMD, ASH1L, ABCA3, FBXW7, DENND2B, BAIAP2, RCN3, NINL, HERC1, BMPER, ZNF831, FHOD1, ZC3H12A, ZDBF2, DOCK7, SYNGAP1, PRRC2A, TRANK1, PLXNA3, USP9X, KANK2, SNRNP200, UGGT2, PKDREJ, AHNAK, LRRK2, CACNA1D, DIDO1, FAM120B, ALMS1, FAT1, ZNF423, MYCBP2, CFAP65, PCDHB8, SRRM1, DNAH3, PCDH17, RIMBP2, SETD1A, IGSF1, MYH6, RGPD3, IWS1, SYNE2, COL14A1, ADAMTS12, SLITRK1, NTRK3, HERC2, NBPF3, TRRAP, ZNF777, NRP2, NIBAN1, MUC16, FREM2, ZNF335, CDH9, DNAH5, EDNRB, ATP9B, APC, KIF16B, SCAF4, AKAP9, ATN1, CCDC141, LRRK1, DOCK2, COL4A4, CAND2, PCDHA12, COBLL1, SMG1, CIC, HNRNPM, HRNR, NEB, SOX3, SRRM2, ADGRB3, CACNA1G, HNF4A, CELSR2, DST, DNAH11, TRPS1, SPATA31D1, SMAD4, FRY, TBC1D8B, OAS3, POLR1A, SAMHD1, SPTA1, UNC13C, VPS13B, FLNB, CFAP47, MYO3A, HGFAC, DNAH10, WSCD2, USH2A, PCDHGA2, ANKRD11, TBC1D2B, ATP2B2, FAM171B, SLC44A5, MTF1, SPTB, ATP2C2, NPC1L1, TP53, INO80, GLI3, SCN3A, ING1, ADGRV1, PCDH7, ZNFX1, SMARCA4, PCDHA3, TTC7B, ABCA2, ZNF536, LRP1, PTPRS, KCNS2, FES, CDH11, FBN3, ZNF578, CHEK2, NSD2, FAT3, HIVEP2, LRRIQ1, DIAPH2, SSTR4, PLCG2, SH3PXD2A, LRP2, HUWE1, SCN5A, TCF7L2, MUC17, CTTNBP2, BCORL1, GRIN2B, GGCX, PCDH9, AHDC1, CUBN, HMCN1, TRPC7, TENM3, ZMYM2, LRP5, LPA, BRAF, MMP16, MCF2L, PCDHA4, MYT1, RBM6
Column: 41598_2025_24719_MOESM2_ESM.xlsx-Stage_II_vs_Stage_IV-Stage_II_vs_Stage_IV

Genes (550): DSCAM, LTBP1, PCDH10, CNTN4, DCHS2, PTPRT, SRRM2, USP34, FNDC11, MTCL3, PLXNA3, NETO1, TENM4, APOB, KIF26B, PCDHA6, ACAD10, SLITRK1, SOX30, TAF4, NUP214, SIM1, SPEN, TM9SF4, PCDHA11, FOXK1, LPA, PCNX2, USH2A, EMSY, FLNB, RAI1, PCDHB8, RNF6, FAT4, EEF2K, TUBGCP6, NUMA1, BICC1, ITPR3, NAV3, WWP2, CDH12, DIS3L, FCGBP, OBSCN, ZNF536, NIBAN2, KCNQ4, DGKB, PITPNM2, MRC2, MTOR, PLK1, UTP6, BCL9L, ZC3H4, SPTBN4, ZMIZ1, SMG6, FN1, AP3D1, GIGYF1, FBXW7, ADAMTS17, EVPL, MAP2K7, WDR90, PHRF1, DENND5A, SYNPO2L, PLXNA4, ZNF347, ZSWIM4, RRP12, SPTBN1, TASOR2, AFDN, PCDHGB4, SLC12A3, DIDO1, DSCAML1, MDC1, PCLO, ZAN, RANBP2, PCDHA3, FAT1, DHX35, AFF2, SUPT6H, PDE4DIP, LIMK1, HGF, TP53, OGDH, ZC3H13, SPTBN5, PCDHA1, PKDREJ, LAMB1, DYSF, DNAH9, ATP4A, MYH7B, FRY, PCDHB5, FAT2, MUC5B, SLC9A8, ARHGEF10, EPPK1, CPAMD8, GRM8, RIPOR3, ING1, EVC2, DNAH5, MAGEC3, TMEM132D, CHD4, ABCA7, PCDHGB3, ADAMTS20, DNAH2, LTF, ZNF709, FAM234A, TTN, ATP2B2, CARD11, SPTBN2, FLG, ZSWIM5, HERC2, SLITRK5, UBR4, SPEG, CAD, SSH1, GRIN2B, DMBT1, USH1G, PCDHA2, CLTC, LTN1, NFATC1, GDF5, NRXN1, TAOK2, ADAMTS12, PLEKHG4B, CSF2RA, TNR, ADCY7, PIK3CA, SPTAN1, DNAH17, POMGNT2, UBE4B, RNF213, SLIT3, NALCN, HECW1, COL12A1, TPO, TAF1L, ABCA3, ABCA13, COL11A1, ELFN2, PAPPA2, CMYA5, ARHGAP45, MT-ND5, PCDHB1, CHD6, DNAH8, SMAD4, KIF21B, ZNF592, DVL3, MGAT3, MUC17, SPTA1, FAT3, DICER1, BMS1, AGRN, ABCA12, TIMELESS, UGT2B10, GRID2, ASH1L, CSMD1, SPATA31G1, UBR1, LAMA2, MAPK8IP3, PAN3, FBN3, HMCN1, ARID1A, PKD1, NEURL4, CD5, CSMD2, NRP2, SNED1, ZNF512B, ANKRD11, CACNA1D, IGSF10, ITGBL1, MTCL1, AKAP9, MYO9B, DNAH10, HECTD4, TRRAP, NPHS1, EFCAB6, SLITRK2, ENAM, COL4A1, ANKHD1, AKAP17A, PLCB4, NHS, SALL1, FLT1, FANCM, SYNE1, PCDHA12, IRS4, DOCK11, PTCHD3, TECTA, TENM1, EPHA8, TCF7L2, SLC45A4, LRP5, FAM47C, ADAM29, PREX2, COL6A1, A2ML1, FMN2, MICAL1, ZNF831, TANC2, UBR5, HIVEP3, KMT2D, RYR2, RICTOR, MKI67, PTPRS, FNDC3A, RELN, PCDHB7, UNC5C, TBX5, CDH10, CHD8, LAMB2, PRKCQ, KCNH3, PRKDC, PDE1C, ARID2, ERICH3, IGSF1, LIFR, KRAS, SLCO6A1, MT-ND4, ARAP3, ZNF845, COL6A3, NEB, RYR3, DOCK10, MYT1, CELSR3, ZNF626, KMT2C, SP100, RP1, DDX42, UNC13C, SULF2, NISCH, CBX4, NCOR2, PCDH7, PRAG1, TARBP1, PCDHAC1, PCDH17, MPP2, SRCAP, MYH7, GPR139, AEBP1, BCL9, KAT6A, SYDE1, GPATCH8, FER1L6, ASXL1, AMZ1, DLC1, TANC1, TRPC7, TP53BP1, KALRN, FBN1, CFB, MYO15A, SPTLC3, ITPR1, KDM6A, TSPOAP1, EP400, KSR2, ADAMTS10, AMER1, TRPM4, ZNF616, DNMT3A, CNTN1, CUL9, FHOD1, ARFGEF2, NOTCH1, PTPRF, TLR9, DLGAP3, AKAP3, LAMA5, KATNIP, PCDH8, RASGRF1, TTC3, PLXNA2, COL4A5, AHNAK2, LPIN3, LAMB3, LATS2, NIBAN1, ALMS1, ITGB4, PLEKHA4, MAP3K12, IRS1, JAKMIP1, MDN1, PCDHA9, AHNAK, RP1L1, RALGDS, MAGEC1, GUCY1A2, TIAM1, MTM1, ADAMTSL1, SETD1A, GRM3, TENM3, PREX1, PIK3R1, ACVR2A, NCAPD3, SERPING1, TJP1, SCN9A, TMPRSS9, ANK1, FNDC1, ANK3, PCDH9, WDR35, FILIP1, DNAH11, ZBED1, TNS3, ZNF680, ADCY8, EBF3, ZFHX4, BRAF, RPTOR, SDK1, XPO4, VANGL2, RHOT2, CACNA1E, FLNA, CDH4, NRAP, PPL, DOCK8, ZNF513, LRP1, NIPBL, RBM6, APC, DMD, FREM2, DYNC2H1, ASPM, PKD1L1, ATM, PLEC, ATP11A, CNGB3, HRC, WASF3, SCN5A, ADGRG4, CUX1, PCDHB3, COL1A1, NYAP2, PSD, ZNF217, INTS5, PTEN, SLITRK4, GRB10, MUC16, RIMS2, PCDHA4, ZNF646, THRAP3, BSN, DDI1, UNC79, KRT24, HIP1, NBPF3, HRNR, LRP1B, SIPA1L3, BCORL1, OCRL, CACHD1, ZFHX3, BMPER, KDM2A, CSMD3, ELAVL3, CGN, GBP3, ADCY5, DYNC1H1, PLCG2, SOX9, ZNF107, PKHD1, DNAH7, MCF2L, ECE2, AHDC1, RIMS1, NCKAP5, ZNF835, RECK, ARHGEF11, HNRNPM, TG, CTNNB1, KDM2B, HELZ2, SACS, SPATA20, TNS1, THBS2, SUGP2, PRDM15, POC1A, DCLK1, FBN2, SHANK2, POLQ, FLRT2, RYR1, RGS12, FLG2, MYO18B, MROH7, TIAM2, ITGAD, FLT4, F10, CDC42BPB, PCDH18, RADX, TENM2, LYST, LMTK2, PAPPA, SPG7, IRF2BP1, CDH8, COL16A1, ATP11B, PBRM1, HSPG2, TRIM28, HCN1, RHBDF1, TRPM3, SIN3A, ERBB4, COL4A4, MYO16, COL5A1, CDH22, MXRA5, ZNFX1, ZMYND8, PLIN4, MACF1, GLDC, HK3, CHRM1, POLE, PCDHA13, PARP1, RASGRF2, COL2A1, OGT, PPRC1, ACACB, SLC12A9, PCDH15, ATP10A, ZFP36L2, RTEL1, NFATC2, CALCR, KMT2A, SZT2, PCDHGA6, DNAH3, KLHL6
Column: 41598_2025_24719_MOESM2_ESM.xlsx-Stage_III_vs_Stage_IV-Stage_III_vs_Stage_IV

Genes (53): DYNC1H1, BMPR2, SACS, APC, AHNAK2, MDN1, BRAF, ASPM, PDZRN3, ZNF536, UBR4, EPHB6, FLNC, PCDH10, CELSR3, PLXNA1, NOTCH1, KMT2D, TTN, CSMD1, SYNE1, DST, ACIN1, SPTBN4, MAPK8IP3, GLI3, DVL2, BCORL1, ARID1A, PIGO, MTCL3, HMCN1, DNAH17, SORCS1, ASCC3, LAMA2, ZNF598, PREX2, KCTD8, CHD5, MUC16, ATP10A, ABCA12, MUC5B, SPEG, FBN3, FLG2, KALRN, RNF213, TRPM3, FN1, PEAK1, TTC21A
Column: 41598_2025_24719_MOESM2_ESM.xlsx-Stage_III_vs_Stage_IV-Unnamed_9

Genes (255): TSC1, FOXO4, USP8, RUNX1, IDH1, CDX2, CDH11, SPEN, LRP1B, ERCC4, SDHA, BRIP1, GRIN2A, ZFHX3, NTRK1, KMT2D, USP6, FAT1, ACVR2A, ZNF331, PTPRT, LATS1, ATR, MRTFA, BLM, ZBTB16, PPP6C, CD274, MAP3K1, FES, B2M, FANCA, PDGFRA, CASP8, CHEK2, FANCG, LEF1, AMER1, CREBBP, BCOR, CBL, MYC, MSH6, GPC3, RBM10, BRAF, ARHGAP35, NOTCH1, CIITA, ERBB3, CIC, FLCN, NRG1, ERBB2, PRDM1, RANBP2, ARHGAP26, MLH1, MED12, KAT6B, BAX, STK11, TERT, ATRX, SMARCA4, PPM1D, HNF1A, NCOR2, FBXO11, DROSHA, MAP2K4, MAF, CYLD, PTEN, NAB2, KDM5C, ARID1B, GATA2, PIK3CB, NBN, FANCD2, ARHGEF12, TBX3, CTNNB1, SMAD4, OLIG2, SFPQ, IDH2, MSH2, PIK3CA, TP63, XPO1, IKZF3, EBF1, PRF1, FANCC, ACKR3, WRN, RPL22, GNAQ, CTCF, ELF4, KMT2C, TET1, LZTR1, XPA, BIRC3, ASXL1, BCL9L, SUFU, ACVR1B, VHL, FBXW7, STAT5B, JAK1, NFE2L2, TRIM33, NT5C2, TNFAIP3, RB1, NCOR1, DDX3X, PBRM1, SMAD2, RAD21, BAP1, TPM3, KDM6A, BRCA2, PRKAR1A, BRCA1, RXRA, PTCH1, CLTC, TCF7L2, NFKBIE, CNOT3, EPAS1, APC, FOXP1, DICER1, DNM2, SDHAF2, NSD1, CCDC6, SH2B3, ATP1A1, CDKN1B, SLC34A2, RAF1, EIF3E, RNF43, BCORL1, CDK12, CHD4, PHOX2B, QKI, FOXO1, LRIG3, ESR1, GNAS, NF1, NOTCH2, PAX5, BMPR1A, SET, PPP2R1A, ARNT, PTPN11, FAT4, AR, PTPRK, PTPN13, PTPRB, TSC2, EPS15, RECQL4, GATA1, ABI1, BCL10, RHOA, DDX10, TGFBR2, MUTYH, ARID2, FANCE, DNMT3A, ERBB4, POLD1, MLF1, KNL1, SDHB, STAG2, PER1, CDH1, NF2, EP300, GATA3, MAP3K13, MEN1, SMARCE1, TET2, TCF3, CLTCL1, ETNK1, TP53, FOXL2, CBLB, AKT1, ETV6, CDC73, PALB2, NRAS, PMS2, ATP2B3, SMO, EGFR, SMAD3, AXIN2, SMARCB1, PATZ1, MTOR, AXIN1, BARD1, POT1, IRS4, ATM, KRAS, TBL1XR1, TRIM24, FUS, SETD2, RAD51B, POLQ, CAMTA1, NFKB2, ELL, RUNX1T1, WAS, FAS, PPARG, DAXX, AFF4, CUX1, EXT1, RAD50, BCL6, WT1, MYH9, PIK3R1, PTPRC, ARID1A, MAP2K1, POLE, PML
Column: 41598_2025_24719_MOESM3_ESM.xlsx-Supplementary_Table_6-Supplementary_Table_6_TCGA_dataset_gene_mutation_frequencies_post_variant_filtering

Genes (125): TET1, KDM5C, FANCD2, MAP3K13, BRAF, PIK3CA, CDKN1B, PBRM1, RPL22, AMER1, ATRX, CTNNB1, NOTCH2, FANCA, CDK12, BAP1, POT1, B2M, ARID1B, FUS, KDM6A, WT1, CAMTA1, FBXW7, KRAS, RNF43, BCL10, CREBBP, SMO, PTPN11, KMT2D, SDHA, STAG2, CASP8, CHD4, NCOR1, TP63, SDHAF2, ERBB3, MAP2K4, ARID2, TRIM33, ERBB2, TCF7L2, SMAD3, NSD1, ZNF331, USP8, SLC34A2, PTPRT, ARID1A, ATR, SETD2, FAT1, RANBP2, OLIG2, BRCA2, PIK3R1, TSC2, SMARCA4, POLQ, ESR1, RAF1, PRKAR1A, FAT4, DROSHA, LRP1B, TGFBR2, ASXL1, SMAD4, MAP3K1, EP300, MAP2K1, BCORL1, ARHGAP35, PDGFRA, BMPR1A, MUTYH, RUNX1, EXT1, PTEN, BCOR, BCL9L, MED12, GNAS, SMAD2, BRIP1, TP53, IDH1, MRTFA, NRAS, RHOA, TBX3, ACVR1B, RB1, KMT2C, TERT, RUNX1T1, CTCF, SMARCE1, PTPRK, TRIM24, NF1, BARD1, ELL, CIC, MLH1, APC, AXIN2, ETNK1, NBN, BIRC3, PPP2R1A, TNFAIP3, ERBB4, MTOR, RBM10, ATM, AKT1, NFKB2, DICER1, ACVR2A, CBLB, SMARCB1, MYH9
Column: 41598_2025_24719_MOESM3_ESM.xlsx-Supplementary_Table_6-Unnamed_2

Genes (239): GATA2, PML, PTPRB, SFPQ, PIK3CB, PTCH1, NTRK1, PTPN11, ARID2, JAK1, EGFR, BCL10, WRN, FAT4, SMARCA4, FLCN, PRKAR1A, RAD50, CASP8, TGFBR2, EPAS1, DDX10, RNF43, PALB2, NT5C2, TBL1XR1, TNFAIP3, PDGFRA, CTCF, AR, RAD21, DNMT3A, NFE2L2, CCDC6, PIK3R1, TSC1, ATRX, CBL, ARHGEF12, SET, BRIP1, MYC, NCOR2, ACVR1B, DDX3X, LRIG3, CIITA, FANCG, WAS, KDM6A, QKI, NAB2, IKZF3, CNOT3, ERCC4, NBN, LEF1, APC, AXIN1, CLTC, RUNX1T1, VHL, PPP2R1A, FANCE, RPL22, SMARCB1, ARHGAP26, PTEN, PTPRT, KNL1, CAMTA1, CHEK2, CDH11, TP53, CD274, KDM5C, PBRM1, KMT2D, ARID1A, PTPN13, LATS1, CDK12, BCL9L, TRIM24, RECQL4, NCOR1, MLF1, MTOR, POLQ, GRIN2A, RAD51B, GNAQ, TPM3, AMER1, SUFU, TP63, SMAD3, EP300, ARHGAP35, CDC73, ZFHX3, CDH1, XPO1, XPA, MLH1, MAP2K1, PER1, ATR, MAP3K13, STAT5B, DNM2, NF1, SMAD2, RB1, CDKN1B, RHOA, NOTCH1, CBLB, ATM, CUX1, STK11, TBX3, ERBB3, EPS15, NF2, GPC3, ACVR2A, TCF7L2, GATA1, DROSHA, PMS2, EIF3E, FOXO4, BARD1, STAG2, DICER1, ASXL1, AFF4, ARID1B, B2M, ETNK1, CYLD, FUS, BLM, ZNF331, FAT1, NRAS, FANCD2, PTPRK, FANCC, ERBB4, CDX2, TET2, CTNNB1, GATA3, IDH2, MEN1, PATZ1, BCL6, MAP3K1, EBF1, NOTCH2, ATP2B3, BAX, MAF, BRAF, POLD1, MSH6, LZTR1, GNAS, AXIN2, PPP6C, SH2B3, ABI1, POLE, ELF4, SETD2, FES, BMPR1A, NRG1, ACKR3, MED12, SPEN, MSH2, SMAD4, NFKB2, RUNX1, CIC, WT1, BRCA2, PRF1, FANCA, SDHA, OLIG2, BCORL1, KMT2C, MAP2K4, DAXX, PRDM1, SDHB, BRCA1, PPM1D, FOXO1, BCOR, LRP1B, ATP1A1, TRIM33, KRAS, ARNT, IRS4, ZBTB16, FOXP1, TCF3, MUTYH, RANBP2, CLTCL1, ESR1, FOXL2, PPARG, FBXO11, CREBBP, BIRC3, KAT6B, SMARCE1, RAF1, ELL, FBXW7, TET1, PHOX2B, AKT1, HNF1A, RXRA, USP6, PTPRC, PIK3CA, PAX5, NFKBIE, ETV6, FAS
Column: 41598_2025_24719_MOESM3_ESM.xlsx-Supplementary_Table_6-Unnamed_4

Genes (9): KRAS, FBXW7, SMAD4, TP53, BRAF, AMER1, NRAS, ARID1A, PIK3CA
Column: 41598_2025_24719_MOESM3_ESM.xlsx-Supplementary_Table_7-Unnamed_1

Genes (7): RNF43, PIK3CA, CTNNB1, NRAS, BRAF, ACVR2A, KRAS
Column: 41598_2025_24719_MOESM3_ESM.xlsx-Supplementary_Table_8-Supplementary_Table_8_List_of_mutation_hotspot_regions_identified_with_the_TCGA_dataset

Genes (293): CHD4, DROSHA, NT5C2, NFKB2, NCOR1, GNAS, KMT2D, MAP2K4, CBFB, AR, PTPN11, CREBBP, LEPROTL1, ROBO2, CDH11, RNF43, CDC73, ARHGAP35, SMAD3, PPP2R1A, ABI1, NKX2-1, SMARCA4, PATZ1, TET1, FES, PTCH1, ACVR2A, RB1, PRKAR1A, BCORL1, SH2B3, FOXO1, SETD2, CHEK2, CREB3L1, NFE2L2, RRAS2, PALB2, WAS, CLTCL1, SMAD4, RFWD3, FAT4, IKZF3, CASP9, DNMT3A, GRIN2A, ZMYM3, PTEN, TSC1, PIK3CA, SMARCE1, PMS2, GPC5, BAZ1A, FEN1, ASXL2, RUNX1, TP53, FGFR4, ATP1A1, IKZF1, FANCD2, LMO2, BCL10, POLE, BARD1, LATS2, QKI, GNA11, CDK12, CDKN2A, FAS, CDH1, FANCA, DDX10, ATM, IDH1, SDHD, JAK1, ATP2B3, EXT1, NOTCH1, PBRM1, BUB1B, DDX3X, FGFR3, BCL6, CCDC6, JAK3, XPO1, FLT3, SIRPA, CTCF, BLM, ZNRF3, PTPRK, ALK, BMPR1A, WRN, RUNX1T1, SF3B1, RBM10, FOXP1, ELL, TNFAIP3, ERBB2, WNK2, MTOR, NOTCH2, ERBB3, CCNB1IP1, FANCC, BAX, CIC, EP300, EXT2, MEN1, EGFR, MLF1, TBX3, RANBP2, PTPRT, MAP3K1, TBL1XR1, IDH2, ID3, CASP8, ACVR1B, CIITA, IGF2BP2, CTNNB1, ETNK1, ERBB4, ARHGAP26, NTRK1, LEF1, POLQ, DNM2, BIRC3, LRP1B, ELF4, CDKN1B, PTPRB, IRS4, LATS1, TAL2, FANCG, ARHGEF12, KAT6B, TCF3, EZH2, BRIP1, MYH9, PIK3CB, POLD1, SMARCB1, CNTNAP2, PPP6C, FBXW7, STAG1, VHL, NF1, SMC1A, RAD50, AFF3, NRAS, AXIN1, CREB3L2, TET2, SUZ12, SMARCD1, CBL, FBLN2, MAP3K13, SPOP, ETV6, CSMD3, FH, NBN, POLG, FHIT, TRIM33, SFRP4, TRIM24, NF2, ATRX, STAT5B, ARID1B, NRG1, RXRA, KDM5C, PPARG, NTHL1, PRF1, TCF7L2, CDH10, IRF4, PIK3R1, BRAF, ERCC2, PTPRD, KMT2C, BCL9L, CDKN1A, WT1, PTPRC, AKT1, B2M, TP63, ESR1, ARID2, CACNA1D, TGFBR2, CCND1, RAD17, PER1, AMER1, CBFA2T3, GPC3, ASXL1, PPM1D, RECQL4, AXIN2, PTK6, ARID1A, TSC2, DDB2, ARHGEF10L, P2RY8, MAX, CYLD, CAMTA1, APC, ATR, CUX1, OLIG2, PRDM2, BRD3, RAF1, ELF3, MSH6, CTNNA1, SMAD2, LARP4B, FOXO4, RAD51B, MSH2, RPL22, HRAS, MLH1, PDGFRA, POT1, KRAS, FBXO11, ERCC5, CBLB, BRCA1, ERCC4, PAX5, FUBP1, BRCA2, PTPN13, RSPO2, GATA3, TERT, ARNT, NCOR2, TRAF7, CHD2, EPS15, HNF1A, STAG2, N4BP2, ZRSR2, BCL11B, EPAS1, CARS1, BCOR, EIF3E, ZFHX3, SPEN, FAT1, DICER1, FUS, MAP2K1, FANCE, WIF1, KDM6A, EBF1, TRRAP, LZTR1
Column: 41598_2025_24719_MOESM3_ESM.xlsx-Supplementary_Table_10-Supplementary_Table_10_DCFI_dataset_gene_mutation_frequencies_post_variant_filtering

Genes (178): NTHL1, ZRSR2, RAF1, BRIP1, DNM2, NF1, MYH9, ERCC5, MAP3K13, CIC, PIK3R1, FGFR4, PTPRT, ARHGEF10L, NF2, KMT2C, RAD51C, JAK3, PPP2R1A, ERCC4, BAZ1A, JAK1, WNK2, BCOR, PTPRC, CTNNB1, ARID1B, BRAF, RB1, TSC1, FAS, SOS1, EBF1, BRCA1, KMT2D, DDX10, ARNT, NCOR2, DNMT3A, POLG, ASXL2, CAMTA1, TRRAP, ARHGAP35, NT5C2, LRP1B, NFE2L2, BCL9L, HLA-A, SH2B3, DICER1, ARID1A, TRIM24, AKT1, ACVR2A, TGFBR2, FAT1, SF3B1, ARHGEF12, LARP4B, CDKN2A, TBX3, PPM1D, TP53, CDKN1B, SMARCB1, IKZF3, ERBB2, CHD4, XPO1, ATRX, GNA11, CUX1, ELK4, SETD2, SMAD2, FANCG, IDH1, ARID2, RPL22, ATP1A1, CHEK2, CREBBP, CACNA1D, RNF43, P2RY8, DROSHA, MAP3K1, KDM6A, MEN1, NCOR1, RFWD3, LATS2, FBXO11, AR, STAG2, BRCA2, ZNRF3, RANBP2, EP300, PIK3CA, FGFR3, PTEN, NFKB2, ATM, CDH10, POLQ, PTCH1, PIK3R2, CDH1, B2M, FOXP1, TSC2, LMO2, SMAD3, IKZF1, BIRC6, DDB2, ATR, CDK12, WIF1, CTNNA1, ZFHX3, WAS, RBM10, ALK, CTCF, MSH2, PIK3CB, APC, AXIN2, SMARCA4, WT1, NOTCH2, ETV6, N4BP2, KAT6B, EGFR, BCORL1, PBRM1, PAX5, CASP8, CNTNAP2, FBXW7, GNAS, FOXO1, IDH2, STAG1, MLH1, CBFA2T3, MAP2K1, RRAS2, SMAD4, ERBB4, CARS1, ATP2B3, MTOR, CSMD3, KRAS, ROBO2, CCR4, AMER1, ELL, ELF3, CREB3L2, MSH6, ACVR1B, DDX3X, LATS1, NRAS, ASXL1, PMS2, TCF7L2, FAT4, MAP2K4, NRG1, ERBB3, WRN
Column: 41598_2025_24719_MOESM3_ESM.xlsx-Supplementary_Table_10-Unnamed_2

Genes (261): CAMTA1, FBLN2, ABI1, PTK6, PTPN13, NFKB2, ERBB3, PIK3CB, RAF1, SPOP, APC, OLIG2, MSH6, WNK2, PRKAR1A, NOTCH1, FH, TP53, FANCC, FANCG, RBM10, TP63, RUNX1T1, ASXL1, ARHGEF10L, DDX3X, GRIN2A, CCNB1IP1, CYLD, FEN1, ATM, EPAS1, PMS2, CTCF, PBRM1, POLE, EIF3E, ROBO2, NCOR1, JAK1, POLQ, CASP8, ACVR2A, MSH2, B2M, FOXO1, NTRK1, LEPROTL1, ERCC5, POLG, BCORL1, PPARG, TET2, PALB2, ATP1A1, DNMT3A, FBXW7, BRIP1, STAG1, ARID1B, RAD17, ELK4, ELL, BCL10, DICER1, CBL, CDH11, CUX1, ETNK1, ZFHX3, BCL11B, PAX5, TERT, MAP3K13, IRF4, ARHGEF12, PDGFRA, KDM5C, SETD2, CIITA, ASXL2, CCND1, BCL6, FAT1, PTPRD, ELF4, ESR1, RNF43, BAZ1A, RXRA, FANCE, PTCH1, CBFB, SMAD4, EZH2, BARD1, BRCA1, AKT1, LARP4B, TCF3, PIK3CA, RANBP2, CCDC6, EP300, CDK12, CHD2, PTPRC, TBX3, CSMD3, PRF1, ATRX, TRAF7, CIC, TRIM33, ZMYM3, PRDM2, CDH10, HNF1A, RAD50, POT1, ACVR1B, ARHGAP26, SH2B3, HRAS, GPC3, BIRC3, EXT1, CDKN1B, SMC1A, PPP2R1A, NRAS, MYH9, TBL1XR1, CDC73, CDKN1A, CTNNB1, KAT6B, CASP9, PTEN, FLT3, PTPN11, DNM2, DDX10, PER1, STAG2, PTPRK, FANCA, ID3, VHL, CNTNAP2, PIK3R2, BUB1B, BRAF, BAX, TNFAIP3, IRS4, NOTCH2, STAT5B, FES, FANCD2, RSPO2, PATZ1, NRG1, CHEK2, N4BP2, CREB3L1, SUZ12, NT5C2, MLF1, RUNX1, ARID2, CREBBP, BRD3, BMPR1A, RECQL4, FAT4, EBF1, LRP1B, ERCC2, BCL9L, AXIN2, BLM, SMARCA4, MTOR, SMARCE1, POLD1, TRIM24, BRCA2, FUS, SMARCD1, ARHGAP35, TSC2, FBXO11, RFWD3, LATS2, ATR, LZTR1, AR, KMT2C, EXT2, SMARCB1, ERBB2, CTNNA1, FHIT, WRN, RPL22, ARID1A, RB1, CBLB, CREB3L2, KDM6A, QKI, ZRSR2, NCOR2, GATA3, LATS1, ZNRF3, AFF3, SPEN, ELF3, FUBP1, MAP2K4, SIRPA, AXIN1, LEF1, GPC5, RAD51B, GNAS, AMER1, PTPRB, EPS15, TSC1, PTPRT, IGF2BP2, ERBB4, KMT2D, NBN, TGFBR2, FOXO4, NKX2-1, KRAS, SFRP4, SDHD, NF1, SMAD2, WAS, PPP6C, RAC1, MLH1, PIK3R1, CDH1, ERCC4, DROSHA, BCOR, MAP3K1, TAL2, CLTCL1, WT1, CACNA1D, TET1, MAX
Column: 41598_2025_24719_MOESM3_ESM.xlsx-Supplementary_Table_10-Unnamed_4

Genes (195): ARID1A, SMARCA4, HRAS, PTPRT, BAP1, TET2, RHOA, BRCA1, FLCN, IDH2, STAT5B, MSH6, FGFR2, CBL, PPP6C, LATS2, MAP2K4, CTNNB1, FANCA, CREBBP, AMER1, GATA1, TET1, IKZF1, ARID1B, DAXX, AXIN2, FOXO1, MUTYH, SMAD3, TERT, PTEN, ZFHX3, B2M, CDKN1B, CDK12, PIK3CB, MED12, BCOR, PAX5, BTK, RAD50, STAG2, RNF43, AKT1, MAX, IRF4, RUNX1, SMAD2, BLM, SH2B3, ERCC5, NBN, PIK3R1, ERBB2, ELF3, BCL6, PPM1D, VHL, ASXL2, TNFRSF14, NOTCH2, CUL3, AR, PMS2, PTPN11, CTCF, DROSHA, CDC73, RAF1, NF2, ERCC3, KIT, BRAF, ARID2, SPEN, PPARG, SETD2, GRIN2A, MAPK1, BARD1, FUBP1, PIK3CA, BRIP1, FANCC, PRDM1, DDR2, APC, FGFR4, EZH2, RBM10, CDKN2C, SOCS1, ID3, NRAS, BCL10, CDKN2A, CIC, CDH1, TSC2, PHOX2B, CHEK2, HNF1A, LATS1, RRAS2, NOTCH1, PALB2, FBXW7, PTPRD, MAP2K1, SMARCD1, CCND1, SUFU, ATM, U2AF1, DNMT3A, RB1, NTRK1, SDHA, SMAD4, ERBB3, CBFB, JAK3, TCF7L2, KMT2D, MLH1, DICER1, TP63, NKX2-1, TCF3, TSC1, FOXP1, CEBPA, PPP2R1A, CDKN1A, NTHL1, JAK1, KDM6A, GATA3, ESR1, PTCH1, POLD1, MYD88, AXIN1, MAP3K1, ARAF, RECQL4, FOXL2, PBRM1, TNFAIP3, FAT1, TBX3, SMO, BRCA2, ERCC2, SDHB, PRKAR1A, XPO1, KMT2C, BMPR1A, EED, NCOR1, NFE2L2, STK11, KDM5C, CASP8, KRAS, WT1, EPAS1, MAP3K13, ATRX, MTOR, EP300, MEN1, ALK, ATR, RXRA, TGFBR2, TRAF7, ETV6, POLE, SUZ12, IDH1, ASXL1, CCND3, GNAS, MSH2, BIRC3, ZRSR2, EGFR, SMARCB1, ERCC4, TP53, NF1, ERBB4
Column: 41598_2025_24719_MOESM3_ESM.xlsx-Supplementary_Table_11-Supplementary_Table_11_JNCI_dataset_gene_mutation_frequencies_post_variant_filtering

Paper: PMC12635070 (part 2 of 2)
